Gene lists read by software from the paper's tables and supplementary files (Rummagene). Names were converted to human gene symbols, whatever the organism studied; row order is not kept.

Genes (7): COL1A1, COL1A2, COL4A2, COL6A2, DAG1, SDC4, TNC
Column: JCLA-35-e23858.nxml--miRNAs

Paper: PMC8274987
